Paper: PMC12092610
Source: Rummagene, which extracts columns of genes from supplementary tables. Genes are given as human symbols even where the study used another organism, and not in the table's order.

Column: 41467_2025_59890_MOESM10_ESM.xlsx-Fig_2-Unnamed_1
Genes (77): CD40, CXCL10, IL33, CCL2, CD274, NTF3, S100A12, IL5, SLAMF1, NRTN, CD6, TNFSF12, CCL23, IFNG, CSF1, IL17C, TNFSF10, IL10, GDNF, CD244, FGF19, CCL28, CCL13, CXCL11, CCL7, TNFSF14, LIF, CCL11, CD8A, ADA, TGFA, STAMBP, SIRT2, CXCL8, CCL4, TNFRSF11B, CX3CL1, NGF, OSM, CCL25, LTA, IL4, IL2RB, TSLP, VEGFA, TNFSF11, IL7, CXCL5, IL20RA, MMP10, IL2, CXCL1, AXIN1, IL6, ARTN, CD5, CCL3, CXCL6, IL10RB, LIFR, IL10RA, HGF, IL12B, CCL19, CXCL9, IL13, CCL20, CCL8, SULT1A1, CDCP1, DNER, KITLG, TNF, TNFRSF9, IL17A, CST5, IL18
